Paper: PMC6463780
Source: Rummagene, which extracts columns of genes from supplementary tables. Genes are given as human symbols even where the study used another organism, and not in the table's order.

Column: ott-12-2737.nxml--Node
Caption: the highest scores of degree centrality, betweenness centrality, and closeness centrality were, respectively, identified (**Table 1**)  The hub nodes in the protein–protein interaction network according to three network topology propertiesMMP2MMP9BCL2CCND1SPP1METTIMP1COL1A1PDGFRBSPARCBGNCOL1A2MMP1LUMBMP2
Genes (15): COL1A1, BMP2, MMP2, COL3A1, MMP9, COL18A1, CCND1, BGN, COL4A2, BCL2, SPARC, COL4A1, TIMP1, SPP1, COL1A2

Column: ott-12-2737.nxml--Node_1
Genes (15): KAT2B, SPP1, VIP, CCND1, MMP2, BCL2, EHHADH, MET, IRF4, CAD, ENO1, MMP9, PRKACB, PLAU, BMP2

Column: ott-12-2737.nxml--Node_2
Genes (15): LUM, CCND1, BCL2, SPP1, BMP2, SPARC, BGN, MMP2, COL1A1, MET, COL1A2, MMP9, MMP1, TIMP1, PDGFRB
